Paper: PMC4482623 (part 29 of 41)
Source: Rummagene, which extracts columns of genes from supplementary tables. Genes are given as human symbols even where the study used another organism, and not in the table's order.

Column: pone.0130743.s007.xls-Top_15-Unnamed_1
Genes (2415): AATF ABCF1 ABRAXAS1 ABRAXAS2 ACAT2 ACD ACIN1 ACLY ACP1 ACTL6A ACTL6B ACTN1 ACTN4 ACTR5 ACTR8 ADAP1 ADAR ADD1 ADH5 ADNP ADRB2 ADRM1 AEBP2 AFF1 AFF4 AGFG1 AGL AHCTF1 AHNAK AHR AICDA AIP AIRE AKAP11 AKAP8 AKAP8L AKT2 AKT3 AKTIP ALAS1 ALDH1B1 ALG2 ALX4 ALYREF AMER1 ANAPC1 ANAPC13 ANAPC16 ANAPC4 ANAPC5 ANAPC7 ANKRA2 ANKRD28 ANP32A ANP32B ANP32E ANXA1 APBB1 APEH APEX1 API5 APLP2 APPBP2 APPL1 APTX AQR AR ARGLU1 ARID1A ARID1B ARID2 ARID3A ARID4A ARID4B ARID5A ARID5B ARIH2 ARL2 ARNT ASB9 ASCC3 ASF1A ASF1B ASH2L ASPM ASXL1 ATAD2 ATF1 ATF2 ATF3 ATF4 ATF5 ATF6 ATF6B ATF7 ATF7IP ATM ATN1 ATP6V0A1 ATR ATRIP ATRX ATXN1 ATXN1L ATXN2 ATXN2L ATXN3 ATXN7 ATXN7L3 AUP1 AURKC AXIN2 BABAM2 BACH1 BACH2 BAG1 BAG4 BAHD1 BAIAP2L1 BANF1 BANP BAP1 BARD1 BASP1 BATF BATF2 BATF3 BAZ1A BAZ1B BAZ2A BBS1 BCAS2 BCCIP BCL11A BCL11B BCL3 BCL6 BCLAF1 BCOR BCORL1 BECN1 BHLHE40 BHLHE41 BIN1 BIRC7 BLM BLMH BLZF1 BMAL1 BMI1 BMS1 BNIP3 BNIP3L BOP1 BPTF BRCA1 BRCA2 BRCC3 BRD1 BRD2 BRD4 BRD7 BRD8 BRF1 BRF2 BRIP1 BRIX1 BRMS1 BRMS1L BRPF1 BRWD1 BTF3 BTG1 BUB3 BUD23 BUD31 BYSL C1D CA9 CABIN1 CACNA1A CACYBP CALCOCO1 CALCOCO2 CALM2 CALM3 CALR CAMK1 CAMK1D CAMK2B CAMK2G CAMKK2 CAND1 CAPN2 CARM1 CASC3 CASK CASP14 CASP6 CASP8AP2 CAVIN1 CBFA2T2 CBFA2T3 CBFB CBLC CBX1 CBX2 CBX3 CBX4 CBX5 CBX6 CBX7 CBX8 CCAR1 CCAR2 CCDC85B CCNA1 CCNA2 CCNB2 CCNC CCND1 CCND2 CCND3 CCNDBP1 CCNE1 CCNE2 CCNF CCNG1 CCNH CCNT1 CCNT2 CD2AP CD2BP2 CDC14A CDC16 CDC23 CDC25B CDC34 CDC40 CDC45 CDC5L CDC6 CDC7 CDC73 CDCA4 CDCA5 CDCA8 CDK11A CDK12 CDK13 CDK14 CDK20 CDK2AP1 CDK6 CDK7 CDK8 CDK9 CDKN1C CDKN2AIP CDKN2B CDKN2C CDT1 CDV3 CDX2 CDYL CEBPB CEBPD CEBPE CEBPG CEBPZ CELF1 CENPA CENPB CENPC CENPE CENPF CENPI CENPN CENPO CENPU CEP350 CEP43 CEP70 CEP97 CERT1 CETN2 CFL1 CHAF1A CHAF1B CHCHD3 CHD1 CHD1L CHD2 CHD3 CHD4 CHD7 CHD8 CHEK1 CHEK2 CHFR CHMP1A CHRAC1 CHTF18 CIB1 CIC CIITA CILK1 CIRBP CIRSR CITED2 CKS1B CLEC3B CLIC1 CLK1 CLK2 CLK3 CLN3 CLOCK CLP1 CLPX CLSPN CNBP CNOT1 CNOT10 CNOT12 CNOT2 CNOT3 CNOT4 CNOT6L CNOT8 CNOT9 COIL COMMD1 COP1 COPG1 COPS2 COPS3 COPS4 COPS5 COPS6 COPS7A COPS7B COPS8 CPE CPNE1 CPS1 CPSF1 CPSF2 CPSF3 CPSF4 CPSF6 CPSF7 CRBN CREB1 CREB3 CREBBP CREBZF CREM CRNKL1 CRTC2 CRX CRY1 CRY2 CSE1L CSNK1D CSRP1 CSTA CSTB CSTF1 CSTF2 CSTF2T CSTF3 CTBP1 CTBP2 CTCF CTDP1 CTNNBIP1 CTNNBL1 CTNND1 CTR9 CTSB CTSL CUEDC2 CUL3 CUL4B CUL7 CUX1 CWC15 CWC22 CWC27 CXXC1 CYCS DAB2 DACH1 DAG1 DAP3 DAPK3 DAXX DAZAP1 DAZAP2 DBF4 DBP DCAF1 DCAF13 DCAF6 DCAF7 DCK DCLRE1C DCP1A DDB1 DDB2 DDIT3 DDX1 DDX17 DDX18 DDX19A DDX19B DDX20 DDX21 DDX23 DDX24 DDX27 DDX3X DDX3Y DDX41 DDX42 DDX46 DDX47 DDX5 DDX50 DDX52 DDX54 DDX56 DEAF1 DEDD DEDD2 DEK DET1 DFFB DGCR8 DGKZ DHX15 DHX16 DHX36 DHX38 DHX8 DHX9 DIDO1 DIS3 DKC1 DLD DLST DMAP1 DMD DNAJB1 DNAJB11 DNAJB4 DNAJB6 DNAJB9 DNAJC7 DNAJC8 DNMT1 DNMT3A DNMT3B DNMT3L DNTT DNTTIP1 DNTTIP2 DOT1L DPF1 DPF2 DPF3 DPH1 DPY30 DR1 DRAP1 DRG1 DST DTL DTNBP1 DTX2 DTX3L DUSP1 DUSP11 DUSP3 DUSP6 DYRK1A DYRK1B DYRK2 E2F1 E2F2 E2F3 E2F4 E2F6 E4F1 EAF1 EBNA1BP2 ECD ECPAS ECSIT EDF1 EDNRA EED EEF1A2 EFNB1 EFTUD2 EGFR EGLN1 EGLN2 EGLN3 EGR1 EGR2 EHD4 EHMT1 EHMT2 EID2 EIF3L EIF4ENIF1 EIF5A EIF6 ELAC2 ELF1 ELF3 ELF4 ELK1 ELL ELL2 ELOA ELOA2 ELOB ELOC ELP1 ELP2 ELP3 ELP4 EMD ENC1 ENY2 EP300 EP400 EPAS1 EPB41 EPB41L2 EPC1 EPC2 EPM2A EPN1 EPS15L1 ERBB2 ERBIN ERCC1 ERCC2 ERCC3 ERCC4 ERCC5 ERCC6 ERCC8 ERG ERRFI1 ESCO1 ESCO2 ESPL1 ESR1 ESR2 ESRRA ESRRG ETS1 ETS2 ETV1 ETV4 ETV5 ETV6 EWSR1 EXO1 EXOC8 EXOSC10 EXOSC2 EXOSC3 EXOSC4 EXOSC5 EXOSC6 EXOSC7 EXOSC8 EXOSC9 EZH1 EZH2 FAN1 FANCA FANCB FANCC FANCD2 FANCE FANCF FANCG FANCI FANCL FANCM FASLG FBL FBXL3 FBXO11 FBXO22 FBXO25 FBXO3 FBXO32 FBXO7 FBXW7 FDPS FEM1B FEN1 FGF1 FGFR2 FHL1 FHL2 FHL3 FHOD1 FIP1L1 FKBP3 FKBP4 FKBP5 FLI1 FLII FMR1 FNBP4 FOS FOSL1 FOXA1 FOXA2 FOXG1 FOXH1 FOXK1 FOXM1 FOXO1 FOXO3 FOXO4 FOXP1 FOXP3 FRA10AC1 FTSJ3 FUBP1 FUBP3 FUS FXR1 FYTTD1 GABPA GABPB1 GADD45A GADD45B GADD45G GADD45GIP1 GAR1 GATA1 GATA2 GATA3 GATA4 GATAD2A GATAD2B GCM1 GEMIN4 GEMIN6 GET3 GFI1 GFI1B GHR GINS2 GINS3 GINS4 GIT2 GLI1 GLI2 GLI3 GLIS2 GLYR1 GMNN GNAI1 GNAQ GNB5 GNL2 GNL3 GNL3L GORAB GPKOW GPS1 GPS2 GPSM1 GRK5 GRWD1 GSTP1 GTF2A1 GTF2A1L GTF2A2 GTF2B GTF2E1 GTF2E2 GTF2F1 GTF2F2 GTF2H1 GTF2H2 GTF2H3 GTF2H4 GTF2I GTF3C1 GTF3C2 GTF3C3 GTF3C4 GTF3C5 GTF3C6 GTPBP4 GZMA GZMB H1-0 H1-1 H1-10 H1-2 H1-3 H1-4 H1-5 H2AC1 H2AC11 H2AC13 H2AC14 H2AC15 H2AC16 H2AC17 H2AC18 H2AC20 H2AC21 H2AC4 H2AC7 H2AC8 H2AX H2AZ1 H2AZ2 H2BC1 H2BC12 H2BC13 H2BC17 H2BC21 H2BC26 H2BC3 H3-3A H3-4 H3-5 H3C1 H3C14 H3C15 H3C2 H3C3 H3C6 H3C8 H4C1 H4C11 H4C12 H4C13 H4C14 H4C15 H4C16 H4C2 H4C3 H4C4 H4C5 H4C6 H4C8 H4C9 HABP4 HADHA HAND2 HAT1 HAUS6 HAX1 HBP1 HCFC1 HCLS1 HDAC10 HDAC11 HDAC2 HDAC3 HDAC7 HDAC9 HDGF HDGFL2 HDLBP HEATR1 HECTD1 HECW1 HECW2 HELLS HELZ HERC2 HERC4 HERC5 HES1 HEXIM1 HEY1 HEY2 HEYL HIC1 HIF1AN HINFP HINT1 HIP1 HIPK1 HIPK2 HIPK3 HIRA HIRIP3 HIVEP1 HJURP HK1 HLTF HMG20A HMG20B HMGA1 HMGA2 HMGB1 HMGB2 HMGB3 HMGN1 HMGN2 HMGN3 HMGXB4 HNF1A HNF4A HNF4G HNRNPA0 HNRNPA1 HNRNPA2B1 HNRNPA3 HNRNPAB HNRNPC HNRNPCL1 HNRNPDL HNRNPF HNRNPH1 HNRNPH2 HNRNPH3 HNRNPK HNRNPL HNRNPLL HNRNPM HNRNPR HNRNPU HNRNPUL1 HNRNPUL2 HOXA1 HOXA10 HOXA5 HOXA9 HOXB13 HOXB7 HOXB9 HOXC11 HOXC4 HOXC9 HOXD4 HP1BP3 HR HSF1 HSF2 HSPA2 HSPA4 HSPA4L HSPA5 HSPA9 HSPB2 HSPB3 HSPB8 HSPH1 HTATSF1 HUS1 HUWE1 IBTK ID1 ID2 ID3 IDH3G IFI16 IFRD1 IGF2BP2 IGF2BP3 IK IKZF1 IKZF2 IKZF3 IKZF4 IL16 ILF2 ILF3 INCENP ING1 ING2 ING3 ING4 ING5 INO80 INO80B INO80C INO80D INO80E INTS1 INTS10 INTS11 INTS12 INTS2 INTS3 INTS4 INTS5 INTS6 INTS7 INTS8 INTS9 IPO11 IPO13 IPO4 IPO5 IPO7 IPO8 IPO9 IQGAP1 IRAK3 IRF1 IRF2 IRF2BP1 IRF2BP2 IRF4 IRF5 IRF7 IRF8 IRF9 ISL1 ISY1 ITGB3BP IVNS1ABP IWS1 JADE1 JARID2 JDP2 JMJD1C JMJD6 JUNB JUND KANSL1 KAT2A KAT2B KAT8 KATNA1 KCNH2 KCNIP3 KCTD10 KCTD13 KCTD5 KDM1A KDM1B KDM2A KDM2B KDM3A KDM3B KDM4A KDM4B KDM4C KDM5A KDM5B KDM5C KDM6A KDM6B KDR KEAP1 KHDRBS1 KHDRBS2 KHDRBS3 KHSRP KIF1A KIF20A KIF2C KIF4A KIFAP3 KIT KLF1 KLF10 KLF11 KLF13 KLF4 KLF5 KLF6 KLHDC2 KLHL20 KMT2A KMT2E KMT5A KMT5C KPNA1 KPNA2 KPNA3 KPNA4 KPNA6 KPNB1 KRR1 KRT18 KRT8 L3MBTL1 L3MBTL2 LAP3 LARP7 LAS1L LAT LBR LCOR LDB1 LDOC1 LEF1 LEMD3 LEO1 LGALS1 LGALS7 LIG3 LIG4 LIMD1 LIMK1 LIN37 LIN54 LIN9 LMNA LMNB1 LMNB2 LMO2 LMO4 LMO7 LPP LPXN LRPPRC LRRC59 LRRFIP1 LSM10 LSM11 LSM2 LSM3 LSM4 LSM6 LSM7 LTA4H LUC7L LUC7L2 LUC7L3 LYAR LYL1 MACROH2A1 MACROH2A2 MAD1L1 MAD2L1 MAD2L1BP MAD2L2 MAF MAFB MAFF MAFG MAFK MAGEA1 MAGEA11 MAGOHB MAML1 MAML3 MAP1S MAP2 MAP2K2 MAP2K6 MAP2K7 MAP3K2 MAPK10 MAPK12 MAPK6 MAPKAP1 MAPKAPK3 MAPKAPK5 MARCKS MARK2 MATK MATR3 MAX MBD1 MBD2 MBD3 MBD3L1 MBD4 MBIP MBNL1 MCC MCL1 MCM10 MCM2 MCM3 MCM3AP MCM4 MCM5 MCM6 MCM7 MCRS1 MDC1 MDFI MDH2 MDM4 MDN1 MEAF6 MECOM MECP2 MED1 MED10 MED11 MED12 MED13 MED13L MED14 MED15 MED16 MED17 MED18 MED19 MED20 MED21 MED22 MED23 MED24 MED25 MED26 MED27 MED28 MED29 MED30 MED31 MED4 MED6 MED7 MED8 MED9 MEF2A MEF2C MEF2D MEIS1 MEN1 MEOX2 METTL1 MGA MGMT MGRN1 MIB1 MIER1 MIF4GD MIS12 MITF MKI67 MKNK2 MLF2 MLH1 MLLT1 MLLT10 MLLT3 MLLT6 MLX MMS19 MNAT1 MORF4L2 MPG MPHOSPH10 MPHOSPH6 MRE11 MRPL19 MRPL40 MRPS15 MRPS23 MRTFA MRTFB MRTO4 MSH2 MSH3 MSH4 MSH6 MSL2 MSL3 MSN MSX1 MSX2 MT2A MTA1 MTA2 MTA3 MTDH MTF2 MTREX MUC1 MUL1 MUS81 MUTYH MVP MXD1 MYB MYBBP1A MYBL1 MYBL2 MYC MYCBP MYCBP2 MYCN MYEF2 MYLK2 MYO10 MYO1C MYOCD MYOD1 MYOG MYOZ1 MYSM1 NAA10 NAA15 NAA38 NAB2 NABP2 NACA NACC1 NAF1 NAP1L1 NAP1L4 NAPRT NASP NAT10 NBN NCAPD2 NCAPD3 NCAPG NCAPH NCBP1 NCBP2 NCKIPSD NCOA1 NCOA2 NCOA3 NCOA4 NCOA5 NCOA6 NCOR1 NCOR2 NDN NDUFA13 NEDD8 NEDD9 NEK1 NEK6 NEK9 NELFA NELFB NELFCD NELFE NF1 NF2 NFATC1 NFATC2 NFATC4 NFE2 NFE2L1 NFE2L2 NFE2L3 NFIA NFIB NFIC NFIL3 NFRKB NFX1 NFYA NFYB NFYC NHERF2 NHLRC1 NHP2 NIFK NIPBL NKAP NKRF NKX2-1 NKX2-5 NKX3-1 NLK NME1 NMI NOC2L NOC4L NOL3 NOL6 NOL9 NOLC1 NOM1 NONO NOP10 NOP14 NOP16 NOP2 NOP53 NOP56 NOP58 NOTCH2 NOTCH3 NOTCH4 NPAS2 NPAT NPLOC4 NR0B1 NR0B2 NR1D1 NR1D2 NR1H2 NR1H3 NR1H4 NR1I2 NR1I3 NR2C1 NR2C2 NR2E1 NR2E3 NR2F1 NR2F2 NR2F6 NR3C1 NR3C2 NR4A1 NR4A2 NR5A1 NR5A2 NRBF2 NRBP1 NRF1 NRIP1 NSD1 NSD2 NSD3 NSFL1C NSL1 NSMCE1 NSMCE2 NSMCE3 NSMCE4A NSUN2 NTHL1 NTMT1 NTRK1 NUB1 NUBP2 NUCB2 NUCLEOLIN NUDT1 NUDT21 NUFIP1 NUFIP2 NUMA1 NUMB NUP107 NUP133 NUP153 NUP155 NUP160 NUP188 NUP205 NUP210 NUP43 NUP50 NUP54 NUP62 NUP85 NUP88 NUP93 NUSAP1 NUTF2 NXF1 OAS3 OFD1 OGA OGFOD1 OGFR OGT OIP5 OLA1 OTUD7B P3H1 PA2G4 PABPC4 PABPN1 PADI4 PAF1 PAK6 PAPOLA PARK7 PARN PARP1 PARP10 PARP12 PARP2 PATL1 PATZ1 PAWR PAX3 PAX5 PAX6 PAX9 PAXBP1 PAXIP1 PBRM1 PBX1 PBXIP1 PCBD1 PCBP1 PCBP2 PCF11 PCGF1 PCGF2 PCGF3 PCGF5 PCGF6 PCLAF PCNA PCNP PDCD11 PDCD5 PDE4DIP PDGFRA PDGFRB PDLIM1 PDS5A PDS5B PDX1 PDXK PEG10 PELO PELP1 PER1 PER2 PES1 PEX14 PEX19 PFN1 PGR PGRMC1 PHB1 PHB2 PHC1 PHC2 PHC3 PHF1 PHF10 PHF20 PHF21A PHF5A PHF6 PHF7 PHF8 PHIP PHLDA1 PHLPP1 PIAS1 PIAS2 PIAS3 PIAS4 PICALM PIK3C2A PIM1 PIN1 PIN4 PINX1 PIR PITX1 PITX2 PKD1 PKN1 PKN2 PKP1 PKP2 PLAGL1 PLEKHO1 PLK3 PLK4 PLRG1 PLSCR1 PMAIP1 PMF1 PMS1 PMS2 PNKP PNMA1 PNN PNO1 PNRC1 PNRC2 POGZ POLA1 POLA2 POLB POLD1 POLD2 POLD3 POLDIP3 POLE POLE2 POLE3 POLE4 POLH POLI POLK POLN POLR1A POLR1B POLR1C POLR1D POLR1E POLR1G POLR1H POLR2A POLR2B POLR2C POLR2D POLR2E POLR2F POLR2G POLR2H POLR2I POLR2J POLR2K POLR2L POLR3A POLR3B POLR3C POLR3D POLR3E POLR3F POLR3H POM121 POP1 POP7 POT1 POU1F1 POU2AF1 POU2F1 POU2F2 POU3F2 POU5F1 PPAN PPARA PPARD PPARG PPARGC1A PPARGC1B PPHLN1 PPIA PPID PPIE PPIG PPIH PPIL1 PPIL3 PPIP5K1 PPL PPM1A PPM1G PPP1CB PPP1R10 PPP1R12A PPP1R13B PPP1R7 PPP1R8 PPP1R9B PPP2R5A PPP2R5C PPP2R5D PPP4C PPP4R2 PPP4R3A PPP6R1 PPP6R3 PPT1 PQBP1 PRAME PRC1 PRCC PRDM1 PRDM16 PRDM2 PRIM1 PRIM2 PRKCB PRKD2 PRKDC PRMT1 PRMT2 PRMT5 PRMT6 PRMT7 PRNP PROX1 PRP4K PRPF19 PRPF3 PRPF31 PRPF38A PRPF39 PRPF4 PRPF40A PRPF6 PRPF8 PRSS23 PSEN1 PSIP1 PSMD9 PSME4 PSMF1 PSPC1 PTAFR PTBP1 PTBP2 PTGS2 PTMS PTOV1 PTPA PTPN13 PTPN14 PTPN2 PTPN23 PUF60 PUM3 PURA PURB PUS1 PWP1 PWP2 PYGO2 PYM1 QKI RACK1 RAD1 RAD17 RAD18 RAD23A RAD23B RAD50 RAD51 RAD52 RAD54B RAD54L2 RAD9A RAE1 RAG1 RAI1 RAI14 RALY RAMAC RANBP1 RANBP10 RANBP2 RANBP3 RANGAP1 RARA RARB RARG RASSF1 RASSF2 RAVER1 RB1 RB1CC1 RBBP4 RBBP5 RBBP6 RBBP7 RBBP8 RBFOX1 RBL1 RBL2 RBM10 RBM12 RBM14 RBM15 RBM15B RBM17 RBM22 RBM23 RBM25 RBM28 RBM3 RBM39 RBM4 RBM42 RBM4B RBM5 RBM8A RBMS1 RBMS2 RBMX RBMXL2 RBPJ RBPMS RCAN1 RCBTB1 RCC1 RCC2 RCHY1 RCL1 RCOR1 RCOR3 RECQL RECQL4 RECQL5 REL RELB REPIN1 RERE REST REV1 REV3L RFC1 RFC2 RFC3 RFC4 RFC5 RFWD3 RFX1 RFX5 RFXANK RHEB RHOXF2 RIDA RIF1 RING1 RLIM RMDN3 RMI1 RNF10 RNF11 RNF111 RNF13 RNF130 RNF14 RNF146 RNF168 RNF2 RNF20 RNF25 RNF34 RNF4 RNF40 RNF43 RNF7 RNF8 RNGTT RNMT RNPS1 RO60 ROCK2 RORA RORB RPA1 RPA2 RPA3 RPAP1 RPAP2 RPF2 RPN2 RPP14 RPP25 RPP30 RPP38 RPRD1A RPRD1B RPRD2 RPS27L RPS6KA4 RPS6KA5 RPS6KA6 RPS6KB2 RRAGA RRAGC RREB1 RRM1 RRM2 RRN3 RRP1 RRP12 RRP1B RRP9 RRS1 RSF1 RSL1D1 RSRC1 RTF1 RTN4 RUNX1 RUNX1T1 RUNX2 RUNX3 RUVBL1 RUVBL2 RXRA RXRB RXRG RYBP RYK S100A11 S100A16 S100A4 S100A6 S100A7 S100A9 S100B S100P SACS SAE1 SAFB SAFB2 SAMHD1 SAP130 SAP18 SAP25 SAP30 SAP30BP SARNP SART1 SART3 SATB1 SBDS SBF1 SCAND1 SCMH1 SCML1 SCP2 SDCBP SEC13 SEH1L SELENBP1 SENP1 SENP2 SENP3 SENP6 SERBP1 SERF2 SERPINB9 SERTAD2 SETD1A SETD1B SETD2 SETD7 SETDB1 SF1 SF3A1 SF3A2 SF3A3 SF3B1 SF3B2 SF3B3 SF3B4 SF3B5 SFMBT1 SFPQ SGF29 SGO2 SH2D4A SH3BGRL SH3BP4 SH3GLB2 SHMT1 SHOC2 SHPRH SIAH1 SIAH2 SIN3A SIN3B SIRT1 SIRT2 SIRT6 SIRT7 SIVA1 SKI SKIC2 SKIC8 SKIL SKP2 SLC25A10 SLC25A22 SLC2A1 SLTM SLU7 SMAD1 SMAD5 SMAD7 SMAD9 SMARCA1 SMARCA2 SMARCA4 SMARCA5 SMARCAD1 SMARCB1 SMARCC1 SMARCC2 SMARCD1 SMARCD2 SMARCD3 SMARCE1 SMC1A SMC2 SMC3 SMC4 SMC5 SMC6 SMCHD1 SMG5 SMN2 SMNDC1 SMU1 SMYD3 SNAI1 SNAP23 SNAPC1 SNAPC4 SNCAIP SND1 SNF8 SNIP1 SNRNP200 SNRNP40 SNRNP70 SNRPA SNRPA1 SNRPB SNRPB2 SNRPC SNRPD1 SNRPG SNRPN SNU13 SNW1 SNX6 SOD1 SON SORBS2 SORBS3 SOX5 SOX6 SOX9 SP1 SP100 SP3 SPAG5 SPAG8 SPATA2 SPDL1 SPEN SPI1 SPIB SPIN1 SPOP SPRED1 SRA1 SRCAP SREBF1 SREBF2 SREK1 SRF SRP19 SRP54 SRP68 SRP72 SRPK1 SRPK2 SRRM1 SRRM2 SRRT SRSF1 SRSF10 SRSF11 SRSF2 SRSF3 SRSF4 SRSF5 SRSF6 SRSF7 SRSF8 SRSF9 SRY SS18 SS18L1 SSB SSBP3 SSRP1 SSU72 SSX2 SSX2IP STAG1 STAG2 STAMBP STAT2 STAT5A STAT5B STAT6 STIP1 STK38 STK38L STN1 STRBP STRIP1 STRN3 SUB1 SUDS3 SUFU SUGP1 SUGP2 SUMO1 SUMO2 SUMO3 SUMO4 SUPT16H SUPT20H SUPT3H SUPT5H SUPT6H SUPT7L SUV39H1 SUV39H2 SUZ12 SVIL SWAP70 SYMPK SYNCRIP SYNE1 SYNE2 SYVN1 TACC1 TACC2 TADA2A TADA2B TADA3 TAF1 TAF10 TAF11 TAF12 TAF13 TAF15 TAF1A TAF1B TAF1C TAF1L TAF2 TAF3 TAF4 TAF5 TAF5L TAF6 TAF6L TAF7 TAF8 TAF9 TAF9B TAL1 TARDBP TAX1BP3 TBL1X TBL1XR1 TBL3 TBP TBPL1 TCEA1 TCEA2 TCEAL1 TCEAL2 TCEANC TCERG1 TCF12 TCF20 TCF21 TCF3 TCF4 TCF7L2 TCL1A TCOF1 TDG TDP2 TDRD3 TEAD1 TEAD3 TELO2 TEP1 TERF1 TERF2 TERF2IP TERT TEX10 TEX11 TFAP2A TFAP2B TFAP2C TFAP4 TFCP2 TFDP1 TFDP2 TFE3 TFIP11 TFPT TGFB1I1 TGIF1 TGS1 THAP1 THAP11 THAP7 THOC1 THOC2 THOC3 THOC5 THOC6 THOC7 THRA THRAP3 THRB TIA1 TIAL1 TIMELESS TIMM50 TINF2 TIPIN TJP1 TLE1 TLE2 TLE3 TLE4 TLE5 TLK1 TLK2 TLX2 TLX3 TMF1 TMPO TNFAIP1 TNFRSF1A TNFRSF1B TNIK TNIP1 TNK2 TNKS TNPO1 TNPO2 TNPO3 TOE1 TOLLIP TOP1 TOP2A TOP2B TOP3A TOPBP1 TOPORS TOR1A TOR1AIP1 TOR1AIP2 TOX4 TP53BP1 TP53BP2 TP53RK TP73 TPR TPRKB TPT1 TPX2 TRA2A TRA2B TRADD TRAF4 TRERF1 TRIB3 TRIM11 TRIM21 TRIM22 TRIM23 TRIM24 TRIM25 TRIM27 TRIM28 TRIM32 TRIM33 TRIM35 TRIM41 TRIM47 TRIM5 TRIM55 TRIM63 TRIM69 TRIM8 TRIP11 TRIP12 TRIP13 TRIP4 TRIP6 TRMT61A TRRAP TSC22D1 TSC22D3 TSC22D4 TSEN2 TSEN34 TSEN54 TSG101 TSN TSNAX TSPYL2 TSR1 TTBK2 TTF1 TTF2 TTN TUT4 TWIST1 TXN2 TXNDC9 TXNIP TXNL1 TXNRD1 U2AF1 U2AF2 UACA UBA2 UBA3 UBA5 UBASH3A UBASH3B UBB UBD UBE2A UBE2B UBE2E1 UBE2E3 UBE2I UBE2L3 UBE2S UBE2T UBE2V2 UBE2W UBE2Z UBE3C UBE4B UBN1 UBOX5 UBP1 UBQLN1 UBQLN2 UBQLN4 UBR2 UBR4 UBR5 UBTF UBXN1 UBXN6 UCHL1 UCHL3 UFM1 UHRF1 UHRF2 UIMC1 UNC45A UNG UPF3B UROD USF1 USF2 USP1 USP10 USP11 USP15 USP16 USP2 USP21 USP22 USP25 USP28 USP3 USP36 USP37 USP39 USP4 USP49 USPL1 UTP14A UTP15 UTP18 UTP20 UTP4 UTRN UXT VDR VIRMA VPS36 VPS37A VPS4B VPS72 VRK2 WAPL WBP11 WBP4 WDHD1 WDR12 WDR18 WDR26 WDR3 WDR33 WDR36 WDR4 WDR43 WDR48 WDR5 WDR62 WDR74 WDR77 WDR82 WDR83 WDTC1 WEE1 WIPI2 WIZ WRAP53 WRN WRNIP1 WT1 WWC1 WWOX WWP1 WWP2 XAB2 XBP1 XPA XPC XPO4 XPO5 XPO6 XPO7 XPOT XRCC1 XRCC4 XRCC5 XRCC6 XRN2 YAF2 YBX1 YBX3 YEATS2 YEATS4 YLPM1 YTHDC1 YY1 YY1AP1 ZBED1 ZBTB11 ZBTB16 ZBTB17 ZBTB2 ZBTB25 ZBTB3 ZBTB32 ZBTB33 ZBTB35 ZBTB7A ZBTB7B ZBTB8A ZBTB9 ZC3H14 ZC3H15 ZC3H18 ZC3HAV1 ZC3HC1 ZCCHC7 ZCCHC8 ZEB1 ZEB2 ZFP36L1 ZFP64 ZFP91 ZFPM1 ZFPM2 ZFR ZFTRAF1 ZHX1 ZKSCAN7 ZMAT3 ZMIZ2 ZMYM2 ZMYM3 ZMYND11 ZMYND8 ZNF148 ZNF165 ZNF207 ZNF212 ZNF217 ZNF24 ZNF250 ZNF263 ZNF281 ZNF318 ZNF326 ZNF331 ZNF335 ZNF346 ZNF408 ZNF446 ZNF451 ZNF496 ZNF512B ZNF581 ZNF592 ZNF622 ZNF638 ZNF687 ZNF76 ZNF830 ZPR1 ZRANB1 ZRANB2 ZSCAN1 ZWINT ZYX ZZZ3
